Paper: PMC12639657
Gene lists read by software from the paper's tables and supplementary files (Rummagene). Names were converted to human gene symbols, whatever the organism studied; row order is not kept.

Column: 13048_2025_Article_1869.nxml-Table_1-Gene
Genes (5): FSHR, AMH, GDF9, BMP15, GAPDH
